Gene lists read by software from the paper's tables and supplementary files (Rummagene). Names were converted to human gene symbols, whatever the organism studied; row order is not kept.

Genes (5): TCF7 TNFSF10 IKZF1 FOXO1 CHI3L2
Column: 12915_2022_1382_MOESM2_ESM.xlsx-CD4T1-Gene
Caption: HIV+ CVD+ with CRT treatment (Fig. 5, Additional file 1: Fig. S3, Additional file **2**)  Additional file 2: Data S1. (separate excel file). Data underlying Figure 5, dotplots of DEGs for disease types

Genes (5): SELL IL4R BIRC3 TIGIT FAS
Column: 12915_2022_1382_MOESM2_ESM.xlsx-CD4T7-Gene

Genes (10): NAIP STAT5A TNFSF10 IL6 CD80 FYB1 TNF MNDA STAT6 F13A1
Column: 12915_2022_1382_MOESM2_ESM.xlsx-CM1-Gene

Genes (11): CCL20 CD80 CCL2 IL6 DOCK8 MNDA ADGRE1 TLR8 STAT6 TNFSF10 GCA
Column: 12915_2022_1382_MOESM2_ESM.xlsx-CM2-Gene

Genes (14): CCR2 DOCK8 TLR8 TNFSF10 NCF1 TNF TNFSF13B IKZF1 NAIP CCL4 MNDA CD36 RIPOR2 FYB1
Column: 12915_2022_1382_MOESM2_ESM.xlsx-CM3-Gene

Genes (20): LAP3 NAIP DOCK8 TNFSF10 F13A1 CD36 ITGA4 CD33 TNFSF13 STAT1 TNFSF13B FYN RNASE2 YBX3 FYB1 CD300A MNDA RIPOR2 RNASE6 GCA
Column: 12915_2022_1382_MOESM2_ESM.xlsx-CM5-Gene

Genes (5): CLEC4E CD80 CXCL3 CCL4 TNF
Column: 12915_2022_1382_MOESM2_ESM.xlsx-CM6-Gene

Genes (421): ADGRE1 ITGAX CSF3 TGFB1 MKI67 MMRN1 IL18 TGFB3 CTSA TTC38 CLEC4D YBX3 LAT FOXP1 TNFSF14 CR2 CCR5 CASP5 CXCL11 ARL4C IL32 FOSL1 GIMAP2 VCAN DOCK8 ITM2B ASAH1 CYTIP SNCA NCF1 DUSP1 CSF2 VNN2 LAT2 PCNA RIPOR2 FGFBP2 NINJ2 FCGR2A NAIP CD83 TCF4 STAT4 CCND2 C1QB IKZF1 DUSP4 CBLB CD52 IL13 ZBTB16 TNFRSF13C RORA IL12RB2 TGFBI SRGN CD63 FYN EOMES CD274 CTSG B3GAT1 ANXA5 CD160 FCGR3B CD96 PDIA4 CLC HOPX PTTG2 CTSW SYNE2 STAT1 TLR2 CCL19 CD3D BTG1 LTA PASK XYLT1 CMKLR1 XPO6 CD163 KIT MITF FYB1 SH2D1B NCAM1 IRF4 TNFSF13 FOXO1 CD48 CD79A IL7R TRAT1 CAMKK2 CD300A ITGA2B IL18RAP JUN LYZ MXD1 CD80 LAMP1 SYNE1 PXN GZMB SELPLG LCK RPN2 CXCL2 GCA FAS CCR1 CD79B BCL2A1 MCM2 S100A12 LAMP3 ATF6B PELI1 TKT SELL KDELR1 CD40 GNLY LILRB1 ICAM1 LRRC32 IFITM2 S1PR5 FCGR3A CD3E CXCR3 CD4 MMP9 CD209 IER3 IGBP1 CD33 LAIR2 LTB ITGAE GZMA SIGLEC10 PLIN2 BPI ITGA4 CXCL9 THBD CXCR5 IL23R FPR1 CXCL10 TNFSF8 CNOT2 MCTP2 CD24 AQP9 EGR3 CXCR4 CST7 PRF1 JCHAIN CAVIN2 UBE2C BCL11B S100A8 LAP3 NAMPT HAVCR2 TLR8 RAB27B CD7 LGALS3 RNASE2 GNG11 JUNB ENTPD1 KCNE3 CCR7 LILRB4 LGALS1 C5AR1 CD1A SCPEP1 EGR1 DUSP2 VEGFA KLRD1 CD34 IL12RB1 TCF7 CD200 IKZF2 MGST1 CXCL8 PTGDR2 CCL5 CXCL16 CX3CR1 MYC ITGAM KLRK1 LRP1 STAT3 CCL3 FOXP3 CCR4 AZU1 ADA GIMAP5 SAMD3 BACH2 CD3G R3HDM4 PTPRC CHI3L2 CD1C AURKB CD22 BAX LAG3 VPS28 CXCR6 S100A10 IL15 PRDM1 VPREB3 LGALS9 TNFRSF10C BTLA MMP25 VSIG4 RORC TREM1 TNFRSF8 TOP2A CD247 CD74 CD44 IKZF3 TIGIT SPN NLRP3 CXCR2 CD244 KLRC4 IL1B APOBEC3G CD69 TXK IL15RA BCL2 CHI3L1 CCR10 TNFSF13B NT5E LIPA ZAP70 C3AR1 IFNG TRIB2 KLRG1 PTAFR IFITM1 ICOS NKG7 GNAI2 GLUL CD36 CCR3 IL22 MZB1 TNFRSF13B EBF1 ADGRG3 BIRC3 IL2RA GAB2 KLRC1 ITGB2 XBP1 CCL4 CCR8 PCLAF IL1RN IL4 FASLG CXCL13 SLC11A1 HMMR SOD2 CMTM2 CTSD CLEC4E ZNF683 RNASE6 PDIA6 BIN2 IL1R2 TLR7 LYN G0S2 BLK TSPAN32 CD72 FUT4 TLR9 IL6 NRP1 TNF CTLA4 FOSB TNFRSF17 CCL20 GZMH THBS1 STAT6 SDCBP PIK3IP1 CD2 CD28 ACSL1 NCR3 CXCL5 SLC25A37 CXCL1 VSIR BCL6 FCER1G MYO18A IL4R APLP2 KLRF1 FN1 SH3BGRL2 C1QA CCR9 MCM4 TC2N CD70 FCER2 F5 TNFSF10 NIBAN3 POU2AF1 CD37 MNDA LIF MS4A1 CD9 TBX21 KLF2 IL2RB F13A1 CXCL3 CXCR1 VMO1 SORL1 BLNK SPON2 CCR6 CSF3R SLC7A7 CD1B FTH1 LEF1 IL2 IFITM3 IL3RA RGS1 PDCD1 SPP1 ACKR3 CD300C CD38 PIK3AP1 CD86 SLC35G2 PAX5 PSEN1 CD14 FLT3 RUNX3 TCL1A KLRB1 FCN1 IRF8 IFNGR1 CD8A B3GALT2 KLRC3 GZMK TMEM97 NR4A1 IL18R1 STAT5A CD27 FCER1A TNFRSF4 FBP1 TNFRSF25 CCR2 DPP4 LY86 CCL2 QPCT CLEC10A AIM2 TTYH3 CD8B CD6 TYMS RASGEF1B CD5 IL12A TSPAN14 KIR2DL1 S100A9 SLC2A3
Column: 12915_2022_1382_MOESM3_ESM.xls-HIV-_vs_HIV_feature_importance-Unnamed_0; 12915_2022_1382_MOESM3_ESM.xls-HIV_vs_HIV_CVD_feature_import-Unnamed_0; 12915_2022_1382_MOESM3_ESM.xls-HIV_CVD_vs_HIV_CVD_CRT_featur-Unnamed_0
Caption: Additional file 3: Data S2. (separate excel file). Data underlying Figure 6, random forest model

Genes (81): SAMD3 SLC2A3 ADGRE1 TC2N TNFRSF10C GNG11 TKT RAB27B ITM2B SRGN C5AR1 CAVIN2 CD96 FPR1 KLRC4-KLRK1 PXN ACSL1 FGFBP2 SCPEP1 SIGLEC10 SPON2 TTYH3 FCGR2A SPN FBP1 NCF1 SYNE1 SOD2 XPO6 R3HDM4 MMP25 B3GALT2 ITGB3 GCA S1PR5 CD300C VCAN TTC38 LRP1 G0S2 FCGR3B KLRD1 LYZ LILRB1 IFITM1 KLF2 ASAH1 IKZF3 PLIN2 RASGEF1B HOPX CD83 MMRN1 SORL1 NLRP3 SLC35G2 SLC11A1 XYLT1 APLP2 CSF3R SH2D1B NAIP APOBEC3A SH3BGRL2 PELI1 TSPAN14 PTAFR GLUL CAMKK2 SYNE2 CYTIP CTSA MCTP2 S100A8 NR4A1 MNDA C3AR1 MXD1 ADGRG1 SDCBP ITGA2B
Column: 12915_2022_1382_MOESM1_ESM.docx-3-Genes
Caption: From the initial **1**  Additional file 1: Supplementary Figures and Tables. Figure S1. (Related to Figure 1). Design of the study comparison between study participants. Figure S2. (Related to Figure 1). (A) Ridgeline plots of the unthresholded expressions of all the 40 surface markers for each main cell types. (B) Age projection (below and above median) onto CM, INT, NCM, CD4+ T cells and CD8+ T cell UMAPs. Figure S3. (Related to Figure 5). Dotplots of DEG for disease types for subsets. Table S1. Reagents. Table S2. The cell viability of each frozen PBMC tube. Table S3. List of 40 titrated oligonucleotide-tagged monoclonal antibodies. Table S4. List of selected genes included in the custom panel. Table S5. Threshold values of each antibody. Table S6. Antibodies not used for cell clustering. Table S7. Number of Cells in each of the clusters. Table S8. Significantly differentially expressed genes for each cell type (A-E). Table S9. Number of Cells for each participant. Table S10. Non-negative Spearman correlation between antibody and gene in each cell type

Genes (71): GZMK CTSW IKZF2 KLRF1 VSIG4 PRF1 RASGEF1B FOXP3 CXCR3 GZMB S1PR5 PCLAF CCL5 FCGR3A ZNF683 CSF2 GZMH KLRD1 UBE2C GNLY CD70 KLRC1 LGALS3 NT5E IL2RA CHI3L2 KLRC4 TXK TBX21 HOPX CXCL10 CTLA4 CST7 CSF3 CXCR6 B3GAT1 F5 GZMA TNFSF13B ITGA2B YBX3 ITGAM CXCR5 KLRK1 PTGDR2 IL12RB2 LAIR2 RORC ENTPD1 IL22 CD200 CLEC4D GAB2 TNFRSF4 NKG7 IFNG CLC LRRC32 CCL4 BPI CCR4 FGFBP2 NINJ2 TIGIT DUSP4 BACH2 IL18RAP EGR3 CCR6 NCR3 CCR8
Column: 12915_2022_1382_MOESM1_ESM.docx-7-Gene

Genes (89): NINJ2 CXCR3 CX3CR1 CXCR5 GZMK KIR2DL1 CCR4 GAB2 KLRB1 ZBTB16 CXCL16 ITGAM CD70 CMKLR1 MMRN1 GNLY CD28 LGALS9 B3GALT2 FCGR3A CCR6 FCER1G SH3BGRL2 CCR7 BIRC3 CD34 LAT2 LTB NCAM1 CD38 ICOS SH2D1B EOMES NT5E PASK SOD2 TNFSF10 FASLG PCLAF CD244 S1PR5 CD300A CD27 NIBAN3 CCR9 B3GAT1 TNFRSF13C CCR5 TYMS TXK CD79A CD79B CD160 ITGAX CTLA4 PIK3AP1 GZMB FCGR2A CR2 TNFRSF25 LEF1 FBP1 DPP4 MYC FAS DUSP4 IL2 KLRC3 KCNE3 NCR3 CLC TTC38 CCR10 IL4R BTLA BACH2 IL2RA KLRC1 PTGDR2 VPREB3 SELL LYN KLRF1 ENTPD1 FOXO1 ADGRE1 CTSG IKZF2 BLK
Column: 12915_2022_1382_MOESM1_ESM.docx-8-Gene

Genes (40): CD8B F13A1 CCL4 VNN2 TNFRSF25 CLEC10A IRF4 CD79B IL1R2 CCR7 FCER1A SOD2 AURKB C1QA MCM4 MMP25 FCGR3A IL6 BPI ADA CSF3 BLNK C1QB LTA VSIG4 CXCL1 STAT4 JCHAIN FCER2 MZB1 CD1C CD274 CCL20 LAMP3 GZMB CD80 CD28 CD2 AQP9 CCR10
Column: 12915_2022_1382_MOESM1_ESM.docx-9-Gene

Genes (15): CD14 CD163 THBS1 CXCL3 S100A8 CLEC4E MGST1 THBD PRDM1 CCL2 S100A12 IL1RN VEGFA VMO1 IL3RA
Column: 12915_2022_1382_MOESM1_ESM.docx-10-Gene

Genes (25): SLC7A7 HOPX CTSA CCR1 CD27 IL2RB IL2RA CST7 CD70 TCL1A SRGN STAT4 CXCR3 TCF7 AIM2 ITGAX FCER1A IL3RA CD86 LGALS1 NT5E MGST1 FCGR2A TBX21 NCR3
Column: 12915_2022_1382_MOESM1_ESM.docx-12-Gene

Genes (24): IL18RAP SELL MYC CXCR2 CD79B TCF7 IL4R LAG3 CXCR3 VEGFA ICAM1 IL18R1 ITGAX MYO18A ZBTB16 TNFSF10 CD300A CD44 LEF1 IL12RB2 SPON2 STAT1 GZMK IL7R
Column: 12915_2022_1382_MOESM1_ESM.docx-13-Gene

Genes (36): CD9 CD69 IL3RA CTLA4 CCR4 LAG3 PTPRC CD74 CD27 THBD CD38 CD8A CCR6 NCAM1 CCR2 IL2RA CD2 ITGAX CD8B CD3D CD86 CCR7 CCR5 CD3G CXCR4 CD4 ITGAM CD36 CXCR3 CD3E IL7R FCGR3A CD14 MS4A1 CD163 CXCR5
Column: 12915_2022_1382_MOESM1_ESM.docx-15-Gene

Genes (25): THBD CD69 CD2 CXCR4 CD9 CD86 CCR2 CD8A LAG3 CD4 CD27 CCR6 CXCR5 CD14 IL3RA CTLA4 CXCR3 CD163 IL7R CCR7 CCR5 CCR4 NCAM1 CD38 CD36
Column: 12915_2022_1382_MOESM1_ESM.docx-15-Antibody

Paper: PMC9434837
